Paper: PMC11061219
Gene lists read by software from the paper's tables and supplementary files (Rummagene). Names were converted to human gene symbols, whatever the organism studied; row order is not kept.

Column: mmc2.docx-4-Index
Genes (10): ATP5PF, F10, F11, F12, F2, F3, F5, F7, F8, F9
